Paper: PMC7862576
Source: Rummagene, which extracts columns of genes from supplementary tables. Genes are given as human symbols even where the study used another organism, and not in the table's order.

Column: Table_3.XLSX-Upregulated_DEGs-Unnamed_1
Caption: and | Log2FoldChange| > 1, we identified 1,522 DEGs between Mdfi-OE and WT groups (**Supplementary Table 3**)  The DEGs in Mdfi-OE vs. WT  Click here for additional data file
Genes (307): TEKT2, CILP2, MMP15, TMEFF2, FAM13A, GNAI1, IL17RE, SH2D4A, PPARA, WNT10B, TFRC, MAPKAPK3, AGRP, PVALB, ARHGAP24, FAM169A, SLC10A4, PLA2G4E, HAUS8, CPLX1, COL7A1, PERM1, GCK, TMC3, ITGB6, PLCD4, ABI3BP, LAMC3, NETO2, CELSR3, NKX2-5, KRT7, CX3CR1, PLAAT1, TRO, PRELP, TMEM52, ADCY2, PNMT, PCDHGC4, MREG, RPL3L, ALDOA, PDE3A, IGFN1, TRPV1, CALR3, SLN, SLC2A4, PAMR1, CSF1R, TMEM38B, CDKL2, CAMK2B, NMRK2, FAM135B, NANOS1, VLDLR, KCNK13, ABCC8, ABCA1, TEKT5, COQ9, KCNH1, HSPB6, OGDHL, SLC5A3, CTLA4, CTRB1, TAS1R3, LRRC30, EPB41L5, OGN, ASB10, HERPUD1, RDH5, FAM180A, LNP1, ECM2, EXOC3L1, RILP, ASB12, MEIOC, INSIG1, NUP93, SOX2, SNAI3, CDNF, INMT, RASL12, NR1I4, OGFOD1, CD24, ST8SIA2, MYO5C, TMEM120B, MT-ND4L, ATL2, GALR3, MSRA, EPAS1, CSF3, COL8A2, NHERF4, GCDH, KLHDC7A, SCARA5, TSPOAP1, SLC37A2, BMP2, PPFIBP2, PLIN4, LAMA3, STIM1, FADS6, EEF1A2, NCKAP5, COX6A2, PLEKHA6, PREX1, MIDEAS, ADGRF3, GOT2, SLC4A3, PPP1R3A, CKMT2, TTN, KBTBD12, GLI1, MTUS2, KY, LYPD6, CDCP1, ITGAD, LIX1, ADAMTS9, ASB2, CARD10, TLCD3B, LIPN, CYP26A1, PROX1, GRIN2A, COLEC10, GADL1, MYRIP, CRHR2, KCNMA1, CYB5R2, PDZD2, MYH2, ITGAE, SYNM, FASTKD5, SCN1B, NNMT, FBLN7, ALPL, DOCK11, ADRA2A, DNAJB13, SLC38A3, PPP1R14C, COL4A6, SLF1, NDRG4, KBTBD8, SEMA3D, PTGDS, MATN3, R3HDML, CNKSR2, PIK3CB, COQ8A, ABCA9, RTN4R, GSDMA, MLIP, ACACB, ZBP1, CCNDBP1, OSGIN2, GARIN2, TECR, NUP210L, IFIT3, DIO2, PTGIS, GPT2, RYR3, MTFP1, CCN5, NDRG2, METTL21C, NUP210, TLE4, CPLX3, MEST, PHKB, HPDL, MDFI, SCARF1, SH3BGR, TRIM7, ACTC1, SH3RF2, ABCC9, PPEF2, DPYD, ABCB9, SOBP, TRDN, MB, CHAC1, TGM5, HS3ST3B1, PPARGC1A, LRTM1, GABRR2, NSDHL, PYGM, CASP1, CCL17, MYLK3, TOB1, FXYD1, P2RY14, SLC26A6, AR, STARD8, DHRS3, COL14A1, KLHL40, TGM4, RPS6KL1, CLU, PLEKHG1, UNC45B, SLC47A1, MT-ATP6, MT-ND2, EPOP, STAR, UNC5A, MYOM2, BTLA, GRIN2C, ITIH4, KCNJ11, NEB, MACC1, TMEM198, FBLN1, SMPDL3B, NR4A3, FMO1, CYRIA, DLK2, ACTN2, ATP2A2, BGLAP, EML6, NRTN, ENO3, MKKS, SYCP2, SLCO5A1, DSCAM, SCARA3, MYCL, FNDC5, IDI1, GPD1, BMP6, H4C9, SEC14L5, MYADML2, P2RX5, KCNA7, SETD6, CCDC169, SH2D6, IPO13, ASB15, KLHL31, SLCO1C1, H4C8, CHST10, SNTB1, SYT6, RCSD1, GAS6, ADRB3, CHCHD10, CMYA5, EEPD1, TTC22, CHRDL1, HRH3, ARPP21, PAX6, ADGRF4, TMEM236, FGFR3, TLCD4, PLP1, GP1BA

Column: Table_3.XLSX-Downregulated_DEGs-Unnamed_1
Caption: and | Log2FoldChange| > 1, we identified 1,522 DEGs between Mdfi-OE and WT groups (**Supplementary Table 3**)  The DEGs in Mdfi-OE vs. WT  Click here for additional data file
Genes (820): RIPPLY1, ERBB3, ADGRG2, ZPLD1, HS6ST2, PCBD1, MYBPC2, KCND1, P4HA3, SP8, NAV3, AIRE, PLXNA4, THBS2, RGS17, WIPF3, CACNA1B, SYT8, HILPDA, ARSJ, STAB2, RALGPS2, CD200R1L, SMAGP, CAV1, CPNE1, STMND1, BTBD17, SYPL2, PDE1A, STAP2, GRIK2, PTN, ARHGEF26, SCN3A, EPHA1, HTATIP2, GRIN1, SPN, RASGEF1A, MISP, P4HA2, PPP1R9A, KRT31, GPRIN3, APCDD1, SCML4, DPEP1, TMIE, BCO1, MAFF, IRAK3, COL8A1, APOD, CEACAM16, TMEM184A, MCHR1, SLC2A1, PLAUR, TNFAIP3, IL11, FMO2, F2RL2, GASK1B, KCNAB1, ABHD6, PPEF1, BRINP1, IRF6, DOC2B, CD68, NEFM, LDHB, FAIM2, GSTT1, GPRC5D, TUBB4A, SPTB, NREP, COL5A1, EDN1, CCL7, TLL1, AK4, CYP11A1, CTSH, DLX4, CD34, NRSN1, TMPRSS11A, LPAR4, ADAP1, PDE1B, CCL11, THSD4, PRXL2A, A4GALT, ANK3, MMP16, TGFBI, RNF152, IL13RA1, CD33, MYZAP, PDE8B, PRR16, NHSL2, ITGB4, PAPSS2, SUSD5, ITGAL, ALOXE3, N4BP3, COL18A1, REEP1, ACOX2, SPNS2, IGLON5, NPY4R, PLEKHA2, MFSD6, CYFIP2, SLC2A3, MYH14, FBXO40, IFITM1, FBXL7, CRYM, LRRC17, EPHA3, HGF, AKAIN1, MAOB, GJB5, SVEP1, SPRR1A, SLC1A6, KCTD14, TVP23A, POU2AF1, RARB, GJB4, EPS8L2, SLC22A17, GRIP1, NEU2, SAMD12, FGD4, PI15, TSPAN13, CTHRC1, MRGPRF, CD40, SLC9A7, COL16A1, PRELID2, UPP1, SLC2A13, DSP, NGEF, CCL2, MAP2, PTH1R, COL12A1, NEURL3, NYNRIN, PTGER2, NYAP1, IER3, NHERF2, SPA17, CEMIP, MEP1A, CAMK4, TGFBR3L, SACK1B, MYH3, RNASE6, ATP6V1C2, TCF23, ADAMTS17, FYN, DUSP23, NCOR2, NTMT2, MYH6, COL13A1, CIMAP1C, CAPG, ROBO1, IFIH1, XAF1, KANK1, IGSF9B, PRR9, HIPK2, LRRC26, WNT10A, TECRL, CLMP, TIMP4, SULT2B1, FAM81A, NPAS3, RHBDL2, STAT6, PODXL, SLC24A4, SLC13A5, IL34, SLC2A6, CDH23, IL2RG, ACAP1, COL1A2, TMEM169, ATP13A4, SLC39A8, NMNAT3, CCDC148, SPINK4, MYL3, B3GNT5, NEBL, VNN1, COL1A1, GDF5, ADAMTS14, TCP11X2, SHROOM2, ASPRV1, C1QTNF6, OAF, DEPP1, CDH11, DPPA2, WNT4, NEFL, PIP5K1B, GALNT6, ETV4, CLIC3, NPY1R, SRGAP1, OCIAD2, ASB18, CDH10, HOXB4, LRRC4C, PLB1, PRDM1, PTGR1, SIRPA, ASS1, ATF3, SBSN, HTR7, PGAP4, AP1S3, TENT5B, MBP, PTK2B, COL25A1, RFTN1, MAP3K9, SLC9A2, NIBAN1, KLHL32, GATA6, SNCG, KIF19, NTN5, SLC37A1, ADRA1D, CCDC192, PAQR8, CCBE1, TNFRSF19, ACOT1, ACE, RAB7B, PLEKHA4, XIRP2, PPL, GRB10, S100A7A, GRHL3, SFRP2, RNF149, RUNX1T1, PMAIP1, FRMD4B, ARAP2, KRT14, F5, CNTNAP4, PFKL, EGLN3, GARIN1B, PKP1, GREM2, MOGAT2, CHMP4C, KIF21B, RHOV, SYNGR1, VEGFC, QRFP, NKX2-3, FOLH1, CLMN, PYROXD2, DOK7, PLCG2, LMTK1, IL1R1, ADAMTS16, TCIM, SYK, MYRF, NLRC5, AKIP1, TMEM229B, SPATS2L, ALDOC, SCEL, HDC, GIPR, CLCA1, FMO3, PDGFC, DHCR7, PKP3, HEBP2, GIPC3, F13A1, RBM47, PRG4, HECTD2, ESYT3, VWF, XK, CREG2, MAPK4, COL24A1, EPHA7, OTOS, EFNB2, GJB3, SFMBT2, AGXT2, COL10A1, COL6A3, SLC67A1, CWH43, AP1G2, PEBP4, GPHA2, GDF6, STC1, WNT5A, HTRA1, CNGB1, STEAP1, VGLL2, NRXN3, KCNQ1, ABCA4, INPP5J, ANKRD35, PROCR, ADGRB2, GLRB, NDRG1, TMEM176A, PTTG1, CCR9, NOG, LAMB3, GCKR, PROSER2, PTPRB, SNRPG, GLIPR2, STMN2, ENHO, DHRS9, E2F7, HAO1, UNC13C, CLEC1A, COL19A1, PRKG1, OTUD7A, FUT4, APOE, LAYN, SGSM1, TIGIT, KIF18B, TCEAL1, MXD1, NDN, BMP8A, PREX2, TM6SF1, ACP3, HAVCR2, RAB6B, IFNLR1, ABCB4, SLC6A7, ROBO2, SLC17A9, MYO1A, VASH1, IGSF10, LMOD1, SEMA4D, PI16, SLAMF9, TSKU, MYH4, LAMA4, ONECUT2, DNAJC22, AKAP12, CD53, ADD2, KCNJ16, PARP14, THEMIS, MKX, EML2, CHST5, GDF15, CD28, COL26A1, LMTK3, DYNAP, LSMEM1, BACH2, DISP1, PACSIN1, GABRD, TRAM1L1, FUCA2, ATP6V0D2, BFSP2, RTL5, HSD17B2, DACT2, CLEC9A, PLXDC1, FAM167A, TBC1D16, TEX26, MYH7, TMEM171, PRR15L, TBX4, UNC93A, HPGD, NT5E, CSRP1, ISL1, RAMP1, MYF6, FGL2, NPPB, ETV1, PGAM1, MN1, HDDC2, CACNA1G, BCHE, KLC3, FAP, CD36, KRT19, SEMA6D, TMEM74, TUFT1, SERPINE1, ROR2, SAMD5, TSPAN2, PYGL, ALDH1A1, COL11A1, GPR35, TRIB3, EFHD1, DNAJC12, PPP1R3C, AGPAT4, PSCA, SLC16A2, ALCAM, PDE4C, BEAN1, MILR1, GRIP2, UNC5C, KRT13, IL1RN, MIF, ANKRD6, TMEM117, PTGS2, CPA6, ULBP1, DDAH1, AHRR, TERT, ANGPT4, RPS6KA1, RUNDC3A, IL33, TNFRSF11B, KCNH2, ST8SIA1, GPR37L1, KLHL13, SEMA5B, PTX3, UCP3, GPM6B, TSPAN8, KIF26A, KCP, KIRREL3, RNF144B, BTN2A2, DPT, TMEM176B, CALHM5, CHIT1, POU2AF3, APLN, CD109, IGFBP2, ALPK3, MAGEA8, GPR141, KCNU1, KLHDC8B, FGF13, STAC, ENTREP1, FRZB, KIF1A, SCN7A, NRIP3, TRAF1, KCNE4, ASB14, CAMK1G, OLR1, B4GALNT3, RANBP3L, IL1RAP, BNIP3, GPR162, HBEGF, USP44, MAL, CGN, SLC17A7, KCNJ12, PNMA8B, SLC43A3, LAMA1, RERG, MYO7B, REC114, ZFP37, PCTP, TAF9B, SIGLEC15, CCK, DHDH, ITGA2B, DNASE1L3, STRIP2, DNAJC6, PFKFB3, RAP1GAP, RPH3AL, SELENBP1, RAD51B, CDH1, LOXL4, S1PR3, MSRB2, SMIM1, OCLN, RGCC, CDH18, GPR143, IL16, HOXC12, PTGES, WNT6, LIMCH1, BARD1, GFPT2, PAG1, PLCB1, IFITM3, GBP3, TNFRSF21, TSLP, CALML4, TSPAN7, CTSC, TIMP3, MGST2, VTCN1, POSTN, FGF5, CTNNA3, HACD4, SEMA4F, KCNJ15, TMOD2, ATP1B2, SYN1, LRMDA, EDNRA, SFRP1, RHPN2, NPTX1, CLIC5, RIPK3, DACT1, CTH, SP7, ADGRG3, SUSD3, REM1, CSRNP3, BEX3, KIAA1217, PAPPA, MAP3K7CL, SLC4A10, SPON2, ELF3, TXNIP, ALDH1L1, RAET1E, GNG2, PTPN6, SLC5A5, ECT2L, RPP25, INHBA, SDR9C7, IL33R, CHST1, INSC, ARRB1, F7, SCN2A, NPAS2, KCNN4, FLT1, ADORA2A, NUF2, IL18RAP, FAM171A2, KHDRBS3, ARRDC4, GLI2, RAB38, SLFN5, HSD11B1, PRKCH, PTPRR, CD55, IL13RA2, SHROOM4, ITIH5, SMTNL2, IL17RD, MSH5, SPTA1, PTCH2, ADAMTS12, NCF1, ACY3, CXCR6, B3GALT5, ITGA9, LGALS12, CSGALNACT1, FBXO16, PPM1H, SNRPN, CHST13, DCHS1, MYL9, TMEM40, MACROH2A2, ITIH2, LHPP, LRRN4CL, ADM2, SDC3, INPP5D, SLC26A7, ACTG2, TMEM100, RASL11B, NGF, INAVA, HMGA1, XCR1, NOS2, RORB, HS3ST3A1, YPEL4, NDST3, VCAN, PLET1, ALDH1B1, CSRP2, ENPEP, CRYBG2, RNF43, HSD17B13, EGR3, EPN3, DQX1, CHRNE, TMEM200A, NR4A2, CCND1, LY6E, IRAG1, SLC75A1, SERP2, ITGA11, PLA2G7, HPCAL1, ALOX5AP, ANKRD37, PRR29, ADAM22, PLA2G5, GJA5, OPN3, GALNT18, MAP2K6, LZTFL1, GAP43, MGARP, SERPINB7, TCEAL7, TNC, CDHR1, TMEM220, KCNF1, SDR42E1, CERS4, FOSL1, GARIN3, BACE2, LOX, TRPC3, ANKRD45, CSF2RB, LBX1, TCEAL5, FAM131B, TNFAIP8, RFX4, MBOAT2, TMEM45A, PATJ, TSPAN32, ATP13A5, DSG3, ERO1A, ENPP2, UCHL1, SOX11, KLK11, VWA1, NRG1, ALOX5, LHFPL1, PDGFD, LINGO1, CAV2, ITGA4, NTRK3, SPOCK2, PPP1R3B, PID1, DUSP4, FIBIN, WAS, ACSBG1, FREM2, ANKS1B, SORCS1, ADD3, ISX, SLC44A4, CASQ2, SERPINA12, RBPMS, CLCNKA, LOXL2, CLEC18A, DNM3, SLC2A10, KCNC2
